Source: Rummagene, which extracts columns of genes from supplementary tables. Genes are given as human symbols even where the study used another organism, and not in the table's order.

Genes (10): CARM1, GAPDH, PRMT1, PRMT2, PRMT3, PRMT5, PRMT6, PRMT7, PRMT8, PRMT9
Column: Table1.DOCX-0-Antibody
Caption: Click here for additional data file

Paper: PMC9992644
